Source: Rummagene, which extracts columns of genes from supplementary tables. Genes are given as human symbols even where the study used another organism, and not in the table's order.

Genes (15): ACOT8, AGER, CLN3, CPT1B, EFEMP2, EGLN2, KCTD13, LCAT, MC1R, NADSYN1, PIK3R6, PNKP, SLC9A5, TRAPPC12, UVSSA
Column: 41398_2024_3005_MOESM4_ESM.xlsx-VioletModule-Hit_in_Query_List

Paper: PMC11272924
